Source: Rummagene, which extracts columns of genes from supplementary tables. Genes are given as human symbols even where the study used another organism, and not in the table's order.

Genes (21): BTAF1 CEP55 CPEB3 CYP26A1 CYP26C1 EXOC6 FGFBP3 HECTD2 HHEX HMCN1 IDE IVNS1ABP KIF11 MARCHF5 MYOF NIBAN1 PPP1R3C RNF2 SWT1 TNKS2 TRMT1L
Column: 41598_2019_49830_MOESM4_ESM.xlsx-Supplementary_Table_49-Unnamed_5
Caption: Supplementary material 4

Genes (26): ADO ATP9A CPNE4 DLX5 DLX6 DTNA EDNRB EGR2 EIF3F GPRIN3 JMJD1C LMO1 MAPRE2 MMRN1 NOL4 NRBF2 OBI1 POU4F1 REEP3 RIC3 SALL4 SLC25A13 SNCA TIGD2 TUB ZFP64
Column: 41598_2019_49830_MOESM4_ESM.xlsx-Supplementary_Table_50-Unnamed_5
Caption: Supplementary material 4

Genes (45): ACOX1 ALDH3B2 CDK3 CFAP263 CHKA CNOT1 CPT1A CSNK2A2 EVPL EXOC7 FBF1 FOXJ1 GAL GALR2 GINS3 GOT2 IGHMBP2 KMT5B MRGPRF MRPL21 NDRG4 NDUFS8 NDUFV1 PPM1E PPP6R3 PRPSAP1 PRR11 PRSS54 QRICH2 RAD51C RHBDF2 RNF157 SETD6 SKA2 SLC38A7 SPHK1 SRP68 TBX10 TCIRG1 TPCN2 TRIM37 UBALD2 UBE2O UNC93B1 ZACN
Column: 41598_2019_49830_MOESM4_ESM.xlsx-Supplementary_Table_51-Unnamed_5
Caption: Supplementary material 4

Genes (70): ABLIM2 ACOX3 ADD1 ADRA2C AFAP1 AKNA ASPNAT ATP6V1G1 BLOC1S4 CD96 CFAP99 CLNK CPZ CRMP1 CYTL1 DOK7 DRD5 EVC EVC2 FAM193A GRK4 HGFAC HMX1 HS3ST1 HTRA3 HTT JAKMIP1 KIAA0232 LRPAP1 LYAR MAN2B2 MSANTD1 MSX1 MXD4 NECTIN3 NELFA NICOL1 NOP14 NSD2 NSG1 OTOP1 PLCXD2 POLN PSAPL1 PTPRK RGS12 RNF4 SH3BP2 SLC2A9 SLC75A1 SORCS2 STK32B STX18 TADA2B TBC1D14 THEMIS TMEM128 TMEM268 TNC TNFSF15 TNFSF8 TNIP2 TRMT44 WDR1 WFS1 WHRN ZBED2 ZBTB49 ZFYVE28 ZNF518B
Column: 41598_2019_49830_MOESM4_ESM.xlsx-Supplementary_Table_52-Unnamed_5
Caption: Supplementary material 4

Genes (37): BANP BMP4 CA5A CDKN3 CGRRF1 CNIH1 CYBA FBXO31 GMFB GTF2F2 IGFBP2 IGFBP5 IL17C KCNIP4 KCTD4 KLHDC4 MAP1LC3B MARCHF4 MREG MVD NUFIP1 PACRGL PECR SAMD4A SERP2 SLC7A5 SLIT2 SMARCAL1 SMIM2 TMEM169 TNP1 TSC22D1 XRCC5 ZC3H18 ZCCHC14 ZFPM1 ZNF469
Column: 41598_2019_49830_MOESM4_ESM.xlsx-Supplementary_Table_53-Unnamed_5
Caption: Supplementary material 4

Genes (40): ADK AEBP2 ANAPC16 ANXA7 AP3M1 ASCC1 C10orf105 CAMK2G CFAP70 CHCHD1 CHST3 COL4A4 DDIT4 DNAJB12 DNAJC9 ECD FAM149B1 IRS1 KAT6B MCU MICU1 MSS51 MYOZ1 NUDT13 OIT3 P4HA1 PDE10A PLA2G12B PLAU PLEKHA5 POFUT4 PSAP RHBDD1 SEC24C SPOCK2 SYNPO2L USP54 VCL VSIR ZSWIM8
Column: 41598_2019_49830_MOESM4_ESM.xlsx-Supplementary_Table_54-Unnamed_5
Caption: Supplementary material 4

Genes (30): ABLIM3 ADRB2 AFAP1L1 ARHGEF37 C5orf46 CSNK1A1 DISC1 FBXO38 GRPEL2 HTR4 IL17B IPMK JAKMIP2 PCYOX1L PDE6A PPARGC1B SCGB3A2 SH3TC2 SIPA1L2 SLC26A2 SPINK1 SPINK14 SPINK5 SPINK6 SPINK7 SPINK9 TFAM UBE2D1 ZNF239 ZNF32
Column: 41598_2019_49830_MOESM4_ESM.xlsx-Supplementary_Table_55-Unnamed_5
Caption: Supplementary material 4

Genes (28): ARL6 C8orf88 CALB1 CLDND1 CMSS1 COL8A1 CPOX CRYBG3 DCBLD2 DECR1 FILIP1L GPR15 KLHL3 MYOT MYT1L NBN NECAB1 OR5K4 OSGIN2 PKD2L2 PXDN RIOX2 RIPK2 SPOCK1 ST3GAL6 TMEM18 TMEM64 TPO
Column: 41598_2019_49830_MOESM4_ESM.xlsx-Supplementary_Table_56-Unnamed_5
Caption: Supplementary material 4

Genes (24): AGXT ANKMY1 ATG4B BOK CAPN10 CROCC2 D2HGDH DTYMK DUSP28 FARP2 GPC1 GPR35 HDLBP ING5 MTERF4 NDUFA10 NEU4 OTOS PASK PDCD1 RNPEPL1 SNED1 STK25 THAP4
Column: 41598_2019_49830_MOESM4_ESM.xlsx-Supplementary_Table_57-Unnamed_5
Caption: Supplementary material 4

Genes (19): BAZ1A BRMS1L DMXL1 FAM170A FAM177A1 HSD17B4 IL7 INSM2 LRATD2 NFKBIA PKIA PPP2R3C PRR16 PSMA6 RALGAPA1 SRP54 STMN2 TNFAIP8 ZC2HC1A
Column: 41598_2019_49830_MOESM4_ESM.xlsx-Supplementary_Table_58-Unnamed_5
Caption: Supplementary material 4

Genes (20): ACKR1 CADM3 CBLB FAM114A2 FBXO10 FCER1A FRMPD1 GRHPR GRIA1 MFAP3 MNDA OR10J1 OR6N1 OR6N2 POLR1E SPAG17 TBX15 WDR3 ZBTB5 ZCCHC7
Column: 41598_2019_49830_MOESM4_ESM.xlsx-Supplementary_Table_59-Unnamed_5
Caption: Supplementary material 4

Genes (6): ADAMTS12 NUDT12 OR2T6 SLC45A2 TARS1 TBL1XR1
Column: 41598_2019_49830_MOESM4_ESM.xlsx-Supplementary_Table_60-Unnamed_5
Caption: Supplementary material 4

Genes (29): ABCC1 ABCC6 ABHD6 ACOX2 AHI1 BACH2 BEGAIN CFAP20DC DEGS2 DLK1 EVL FAM107A FAM3D HBS1L HTD2 KCTD6 MANEA MAP3K7 MYB NKAIN2 PDHB PXK RNF144B RTL1 SLC25A29 SLC25A47 WARS1 WDR25 YY1
Column: 41598_2019_49830_MOESM4_ESM.xlsx-Supplementary_Table_61-Unnamed_5
Caption: Supplementary material 4

Genes (46): ADCY5 AKIP1 ANKRD55 ASCL3 ATP13A4 BEST3 BPI CCDC14 CCT2 CNOT2 CPSF6 CTNNBL1 DENND2B FRS2 HACD2 IL31RA IL6ST KIAA1755 LBP LRRC10 LYZ MAP3K1 MEI4 MIER3 MYLK MYRFL NNAT OPA1 OR13C8 PDIA5 RAB3IP RPRD1B SDK1 SEC22A SEMA5B SETD9 SRC STK33 TGM2 THRB TMEM9B TRIM66 TTI1 VSTM2L XIRP2 YEATS4
Column: 41598_2019_49830_MOESM4_ESM.xlsx-Supplementary_Table_62-Unnamed_5
Caption: Supplementary material 4

Genes (39): ACAA1 ACVR2B AKAP3 CCDC190 CFAP95 CTDSPL DDR2 DLEC1 EXOG FERRY3 FGF6 HSD17B7 ITGA9 KCNA1 KCNA5 KCNA6 KLF9 MAMDC2 MYD88 NDUFA9 NOS1AP NTF3 NUF2 OXSR1 PLCD1 PTAR1 RAD51AP1 RGS4 RGS5 SCN10A SCN5A SLC22A13 SLC22A14 SPATA46 TRPM3 UAP1 UHMK1 VILL XYLB
Column: 41598_2019_49830_MOESM4_ESM.xlsx-Supplementary_Table_63-Unnamed_5
Caption: Supplementary material 4

Genes (31): AMFR ARPC4 ATP2B2 BRK1 BRPF1 CAMK1 CIDEC CRELD1 EMC3 FANCD2 FANCD2OS GHRL GNAO1 IL17RC IRAK2 IRX6 JAGN1 LPCAT2 MMP2 MTMR14 NUDT21 OGFOD1 OGG1 PRRT3 RPUSD3 SEC13 SLC6A11 SLC6A2 SMPD3 TADA3 TLL1
Column: 41598_2019_49830_MOESM4_ESM.xlsx-Supplementary_Table_64-Unnamed_5
Caption: Supplementary material 4

Genes (26): AQP4 BEST1 CHST9 DAGLA DLL3 DYRK1B EID2 FADS1 FADS2 FADS3 FBL FEN1 LGALS13 MYRF PAF1 PLEKHG2 PSMC4 RAB3IL1 RPS16 SELENOV SUPT5H SYT7 TIMM50 TMEM258 ZFP36 ZNF546
Column: 41598_2019_49830_MOESM4_ESM.xlsx-Supplementary_Table_66-Unnamed_5
Caption: Supplementary material 4

Genes (26): CCNL1 CDC40 CDK19 CENPC CTNND2 DDO GMPS GTF3C6 HSBP1L1 KCNAB1 KCNG2 LEKR1 METTL24 MISO1 PLCH1 PTX3 RPF2 SLC22A16 SLC60A2 SLC66A2 SSR3 STAP1 SYT4 TIPARP UBA6 VEPH1
Column: 41598_2019_49830_MOESM4_ESM.xlsx-Supplementary_Table_67-Unnamed_5
Caption: Supplementary material 4

Genes (80): AARD ABCG2 ACCS ACCSL AFF1 ALK ALKBH3 ALX4 ARHGAP24 ASB15 AUH C11orf96 CADPS2 CCK CD82 CDC14B CLIP4 CTNNB1 CTSV DMP1 EIF3H EXT2 EYA1 FGF9 HABP4 HSD17B12 HSD17B13 HSD17B3 HYAL4 IBSP IQUB ITM2B KLHL8 LMOD2 LPAR6 LPIN1 LYZL4 MAPK10 MED4 MEPE MICU2 MSC NBEA NDUFA5 NUDT15 NUDT9 PCARE PKD2 PPP1CB PRXL2C PTPN13 RAD21 RB1 RCBTB2 SACS SGCG SLC10A6 SLC13A1 SLC30A8 SPAM1 SPARCL1 SPDYA SPP1 SUCLA2 SYK TAS2R16 TMEM229A TOGARAM2 TRAK1 TRIB2 TRMT61B TRPA1 TSPAN18 ULK4 UTP23 WASL WDR43 ZNF367 ZNF510 ZNF782
Column: 41598_2019_49830_MOESM4_ESM.xlsx-Supplementary_Table_68-Unnamed_5
Caption: Supplementary material 4

Genes (14): ACSL5 BTBD9 CCDC167 CMTR1 GCLC GPAM KHDRBS2 KLHL31 MDGA1 PRIM2 TECTB VTI1A ZDHHC6 ZFAND3
Column: 41598_2019_49830_MOESM4_ESM.xlsx-Supplementary_Table_69-Unnamed_5
Caption: Supplementary material 4

Paper: PMC6753209
